Paper: PMC10834825
Gene lists read by software from the paper's tables and supplementary files (Rummagene). Names were converted to human gene symbols, whatever the organism studied; row order is not kept.

Column: mmc2.xls-S9-Supplementary_Table_S9_Gene_table_mapped_genes_for_15_MT-located_and_26_MT-epistatic_SNPs
Genes (37): ACP2, AGBL2, APOC1, APOE, BLOC1S3, C1QTNF4, CCDC25, CEACAM19, CELF1, CLASRP, CLPTM1, CLU, ELP3, ESCO2, FAM180B, FNBP4, IGSF23, KBTBD4, MADD, MARK4, MTCH2, MYBPC3, NDUFS3, NECTIN2, NR1H3, NUGGC, NUP160, PNOC, PSMC3, PTPMT1, PTPRJ, PVR, RAPSN, SLC39A13, SPI1, TOMM40, TRAPPC6A

Column: mmc2.xls-S9-Unnamed_1
Genes (38): ACP2, AGBL2, APOC1, APOE, BLOC1S3, C1QTNF4, CCDC25, CEACAM19, CELF1, CLASRP, CLPTM1, CLU, ELP3, ESCO2, EXOC3L2, FAM180B, FNBP4, IGSF23, KBTBD4, MADD, MARK4, MTCH2, MYBPC3, NDUFS3, NECTIN2, NR1H3, NUGGC, NUP160, PNOC, PSMC3, PTPMT1, PTPRJ, PVR, RAPSN, SLC39A13, SPI1, TOMM40, TRAPPC6A

Column: mmc2.xls-S9-Unnamed_8
Genes (39): ACP2, AGBL2, APOC1, APOE, BLOC1S3, C1QTNF4, CCDC25, CEACAM19, CELF1, CLASRP, CLPTM1, CLU, ELP3, ESCO2, EXOC3L2, FAM180B, FNBP4, FNDC3A, IGSF23, KBTBD4, MADD, MARK4, MTCH2, MYBPC3, NDUFS3, NECTIN2, NR1H3, NUGGC, NUP160, PNOC, PSMC3, PTPMT1, PTPRJ, PVR, RAPSN, SLC39A13, SPI1, TOMM40, TRAPPC6A

Column: mmc2.xls-S11-Unnamed_3; mmc2.xls-S11-Unnamed_12
Genes (11): ACP2, C1QTNF4, FAM180B, MADD, MTCH2, NDUFS3, NECTIN2, NR1H3, PSMC3, RAPSN, SLC39A13

Column: mmc2.xls-S12-Unnamed_9
Genes (14): AGBL2, APOC1, C1QTNF4, CCDC25, CLASRP, MADD, MTCH2, NUP160, PNOC, PTPRJ, RAPSN, SLC39A13, SPI1, TOMM40

Column: mmc2.xls-S13-Unnamed_17; mmc2.xls-S13-Unnamed_20
Genes (14): AGBL2, APOC1, APOE, CELF1, CLU, FNBP4, MTCH2, NDUFS3, NECTIN2, NUP160, PSMC3, SLC39A13, SPI1, TOMM40

Column: mmc2.xls-S13-Unnamed_18
Genes (11): AGBL2, APOE, C1QTNF4, FNBP4, MTCH2, MYBPC3, NDUFS3, NUP160, PSMC3, RAPSN, TOMM40

Column: mmc2.xls-S13-Unnamed_19
Genes (11): AGBL2, APOC1, APOE, CELF1, FAM180B, FNBP4, MTCH2, NUP160, PTPRJ, RAPSN, SPI1
